Gene lists read by software from the paper's tables and supplementary files (Rummagene). Names were converted to human gene symbols, whatever the organism studied; row order is not kept.

Genes (1758): USP28, ZNF22, LRRC18, TNFRSF10A, SOCS3, IL17D, HIP1, SNX7, JAKMIP2, ARHGEF18, OAS1, RAI14, ZNF484, PGM3, HSBP1, KMO, FGFR1, CD8B, RIMBP2, PHTF2, ZFP37, MAD2L1, ZNF551, SUSD1, GPRC5C, POFUT4, UBE2W, PI4KA, MDGA1, SETMAR, NOMO2, ZNF443, PRKG2, KRT1, DCTPP1, CFH, LIMCH1, PEG3, FOXK1, IL1RAP, DNAJC3, ADAMTSL4, KMT2A, TRIP13, SERPIND1, STAMBPL1, RAD54L, C1orf21, GALNT1, TIFA, RTKN2, NCAPG, SCN9A, SKIL, BCL9, CDH26, PDXP, PECAM1, TPX2, FADS1, PPIP5K1, RAB15, CSGALNACT2, ATP1A1, HEPH, LCTL, SQOR, TTYH3, BAK1, KIF11, TPK1, EPS8L1, CENPM, GGT5, ASPH, CCNYL1, DCLK2, LMO7, HELB, PYHIN1, ELF1, ZNF100, BCAP31, ZNF114, TOMM40L, ACOT7, TIE1, NCAPG2, CHRDL1, HPGDS, MBNL3, ADAM28, CKMT1A, POLR3B, DCHS1, GRAMD2B, LILRA1, USP13, FBXO5, VTA1, STON2, DNAJB11, ZNF43, TUBB3, PTTG1, SLC25A19, UPP1, P3H3, ESYT3, MSH6, BST1, IL2RG, ILDR2, MTF2, BAG4, FCRLA, RAB8B, L2HGDH, IMPDH1, H2AZ1, TMEM33, DAGLA, PTPRM, CEP170B, HAL, SLC39A14, COL24A1, TTLL7, IKZF2, VNN2, FLVCR2, ARAP2, TUBA1B, SLC39A11, GFI1, HPCAL1, CSTA, CASP1, ERCC6L, XKR3, ENOPH1, MRTFA, CEBPE, RASGRP4, E2F8, TMEM123, SIRPB2, NEK2, FAM169A, SMAD6, CCDC18, DBNDD1, CLGN, AOAH, TGFBRAP1, KANK1, ZNF660, MAP4K1, LARGE1, NAV1, ZDHHC13, CRYGD, ABCA3, ESYT1, SPINT1, FAM151A, CCDC93, TMT1B, ABCD3, GLI1, CCDC88A, NFKBIE, FNDC3B, HAPLN4, BRCA1, CLSTN1, FAM111B, HAUS7, EVI2A, PWWP2B, PIMREG, LAIR2, KLHL23, ZNF253, PTDSS1, CCNJ, BLTP3B, SMAD7, FUT4, UGT3A2, RASAL3, VLDLR, RMI1, CD19, CDC25A, CHST7, AMN, PDZRN4, DNAJC5, TTK, ZC3H12C, CHEK2, RABIF, SH2B2, SLC4A3, MRTO4, ITPR2, PDLIM7, HELLS, ARHGEF17, CHST14, EDARADD, N4BP2, SCAPER, STOX2, PPP2R2B, FGFBP3, ZFHX3, KIF21B, HSPA4, TIMP2, CNKSR2, SLC5A10, PBDC1, FRMD3, ZNF883, ETV4, ZNF469, IGSF9B, CFHR1, NECTIN2, GINS1, ARMCX2, PGM2, SMCHD1, NETO2, ZNF439, CDCA2, SCN2A, RALGPS1, PDGFRB, GTSE1, DTWD2, TIMELESS, ZNF486, EAF2, LRRC59, HS3ST3A1, KRT8, TRIM9, UBTD2, DNMT1, PIGU, TRIM2, CENPF, TYRO3, ARL11, SMURF2, CAPNS2, PFKL, P2RY10, CPXM1, ELF4, TOP2B, SRPK2, SLC45A3, HOXA9, AKAP5, NEB, PVR, AGO3, TOR1A, XBP1, DUSP10, TXNDC11, ARMH1, NOTCH1, ERLIN1, PCSK5, SURF4, TUT4, FKBP2, RPN1, ENOX1, FOSL2, F12, KLF5, MX1, ERO1B, TTC7A, ARF3, TAF15, C16orf54, SDF2L1, SORBS3, LRRC3, SDK1, TNRC18, AGMAT, ATL1, PAG1, GAB2, SNUPN, ATP13A2, HDAC9, CD200, NDRG2, TAF1A, TNFSF13B, ZNF169, LTK, EML4, RUNX2, KIF4B, UNC80, SYK, ZNF827, MX2, PLEKHG2, CACNA1D, CHRNA5, MORC4, NKX2-3, TMEM185B, ODAD2, TBC1D1, HRH2, SEMA4F, CLMN, WDR4, HAAO, FERMT1, ATL3, FKBP7, DNAJC10, ZNF853, CDC25B, RFC2, LRFN1, TGFBR3, CACHD1, ZNF366, CAMKK2, ATP9A, FCHSD2, CHRNB4, PNPLA1, BMX, TDP1, POLA2, PRUNE2, SLPI, AKAP13, RGS14, TUBA1C, KRABD3, CGN, TOE1, MACF1, PIK3R6, ZNF85, ARHGEF5, BCR, CIP2A, NLRC5, AMOT, BICC1, DTNA, CRABP1, RCC1, SLA, FBXO33, CDH24, NDC80, SLC18A2, PHTF1, CDYL2, WRNIP1, QTGAL, LRRK1, ENTPD4, MGAT5, RAB9B, F2RL1, CPNE7, OAF, SMC2, ARMCX1, STK33, EFCC1, MAP4K2, QTRT2, UNC13D, PLB1, HMBOX1, PROK2, SDK2, DENND1B, TCF19, C22orf15, RBPMS, CCDC126, HTR1F, RBBP9, ADRB1, NLRC3, TET2, CENPA, RFWD3, HJURP, CHAF1B, LIPN, TXNDC17, DISC1, TNNT3, PPIH, RASA2, ZNF124, ADRB2, ATP8A1, GRAMD1C, DYSF, CNPY2, CANX, RGMA, LAPTM4B, HYOU1, BRIP1, SIRPA, SLC10A7, MCTP1, PPP1R13B, SPRY4, CHRNA10, RRM2, LPGAT1, MARVELD1, ZNF618, KHDRBS3, DNMT3A, NHSL1, LUM, SLC75A1, MEGF6, ME2, AKAP7, EFNA4, ECT2, DNAJC18, GRAMD1B, IFNAR2, RPN2, SCARB1, TMEM132E, RNPEP, TSPAN3, CNNM4, AMOTL1, GNPNAT1, MFSD1, LMAN2, CD96, DUSP6, KNL1, PLEKHF1, SAMHD1, NCF4, GLYCTK, BCAM, SULT1B1, FCGR1A, LRCH2, OXER1, ZNF107, BTN3A1, ATP10A, TMEM273, GPC1, BATF, ANP32E, CENPO, ACTB, FPR2, ZNF786, LDAF1, BICDL1, RELT, KCNA6, HIP1R, SHANK2, PLEKHB2, SCUBE1, MPP2, SLC22A4, LNPEP, ZNF670, UBE2E2, PACSIN3, ELFN1, PSRC1, KCTD10, SMYD2, PITPNM1, FCRL1, EDEM1, ENC1, SLC25A22, ZNF799, CDCA8, HCST, HPDL, SPNS2, PPFIBP1, KRT83, KIF20A, PGM5, TUBA1A, PCLO, USP54, VWDE, ZNF462, STING1, LFNG, GLIPR1, AVP, SLC36A4, TMEM106C, TMTC2, DEF6, CD55, LTB4R2, GMEB1, GORAB, PUM3, PLCB2, DMXL2, ANKRD22, USP46, TFAP2E, CEP72, PRKACB, CRACR2A, ITGB8, NAAA, DENND1C, SLC5A6, ABCA2, MLKL, RASGRP3, ZNF385A, TRIM34, TRIM62, ZNF41, MRAS, RXFP1, INCENP, PCNX1, CLIC6, CARD6, ANKRD18A, NFXL1, MYCBP2, KIAA1958, HS6ST1, GUCY1A1, RAC3, LYRM1, NPAS1, WDFY2, TRH, MATN2, PTPN1, NIT2, LYST, PPP1R3D, TSPOAP1, NIN, DYTN, ETNK2, PXDN, AKT3, CILP2, ACACA, MYH15, MYO9B, ZNF823, CLEC4D, SPC25, NCALD, FOLH1, CAPN11, CCNA2, GANC, CSK, GALK1, GBA1, MPV17L, LTC4S, RBBP8, NOSTRIN, OMD, HOXA3, NEIL3, ZNF280C, F3, CEP15, WDFY3, PSTPIP1, POLA1, VSIG10, COPB2, PCDH9, RAB5IF, SLC22A15, CLEC3B, COMMD7, RCC2, BAHCC1, DHCR24, NOMO3, FKBP10, QRFPR, NSMAF, COMT, NOD2, MAMDC2, SH3RF1, PGAM4, POP5, ARSG, NUP205, CENPI, CALB2, COL14A1, FIGNL1, ADAMTS7, PROM1, SCN8A, GDF1, WAS, RAD54L2, SEMA3C, GRK3, OGN, ZDHHC24, RAP1GAP2, SKP2, PLCB1, AGPAT2, GBP5, CFAP119, ZNF609, BHLHE40, PDLIM2, CHSY1, OAS3, PTPN7, ST8SIA4, CCR2, GPSM1, SLC38A10, PRIM1, SLC38A1, ETS1, DENND3, ARHGAP9, RHOBTB1, ANKRD6, NQO1, SH3GL3, BLM, PLEKHA2, DZIP1, IFI44, WDR17, ABTB2, RALGAPA2, STIL, LOXL1, CDCA7, HASPIN, TERT, KCNG2, SRPRA, ZC3H12D, SLFN11, CCNE2, CBL, ANG, FSTL1, GAPT, TIAM1, COL16A1, CA13, ERO1A, EVA1B, CCNA1, DZIP3, FEN1, RAB43, CDCA3, MEX3A, CRISPLD1, ARHGAP11B, ALB, HMOX2, CASP4, HUWE1, SIPA1, JAK3, LGALS9B, GALNT18, KLHL6, VPS18, PDE4DIP, HS3ST3B1, SYDE1, TXNRD1, SNRK, ADGRG6, RBP4, PADI4, SLCO4C1, CCNB1, CERCAM, OPN3, AHRR, DPYD, BTN3A3, NUDT8, HSPA13, EEPD1, RPGR, RUNX3, PRR11, COL2A1, POMK, CCNQ, RASAL2, STX3, PLAGL1, CDK14, SLC25A32, PARP1, FLT3, PTGER2, IL6R, JPH1, WDFY4, XRN2, ATP1B1, TP53I11, GPAT2, BEND6, STAU2, CDCA5, NR1I2, MATK, PLEKHA6, SYTL1, L3MBTL4, SLC9A7, CHRNA6, IKZF3, CYB5B, TIRAP, LRRC1, MCM6, SLFN12, PCOLCE2, SIGLEC10, SIPA1L3, YEATS2, CHRM3, TMED2, LATS1, SCHIP1, DPPA4, PRMT1, CDRT4, OBSL1, NAALADL1, ETHE1, ADAM22, TENT5A, ITGAE, MYCN, RASGEF1A, IFITM3, TSPAN16, PGRMC1, KIF4A, CHORDC1, OTULINL, MAPK12, DCPH1, FLNA, POU2F1, IL12A, TMEM109, POLR3K, ZNF101, VAV3, CD38, TMIGD2, ASB2, ADGRA2, BCL2, ANGPT1, RPP25, PRODH, MEX3B, CYP4F22, SMCO4, FAM151B, RHOH, ERAL1, ATAD2, CDK1, PDGFD, S1PR1, PAK6, STAP1, BRCC3, CXCR4, EEF1AKMT1, CD180, DIAPH1, CD83, DENND5A, CDCA7L, TNFRSF8, ADAMTS14, NCAM2, SACS, PLEKHO1, PDE4D, CHPF, SYNE1, CRIM1, AGAP2, SCAMP1, MLEC, CHDH, PFKP, MAGED4, TRRAP, ZNF275, PRDX4, P2RY14, NDC1, PRDM16, UBE2C, RHOBTB2, XKR5, BCL3, TMED9, LONRF3, ZNF488, BIRC6, PHF19, NPDC1, DGKZ, ROPN1L, TNFSF10, EXOSC2, OSGEP, ENTPD7, PAWR, DNTT, SUSD3, P4HA1, SGPL1, LDOC1, SLC25A24, CCDC134, SSH1, GYG1, PTPN22, HOXA6, TM7SF3, PTPN9, IFITM2, BZW1, STK26, MYADM, FRMD6, PLK4, GLMN, SLC2A6, TRIM71, ITPKA, UGDH, RAVER2, GPSM2, CDCP1, EMILIN1, STAC3, CDKN3, PRG3, UXS1, STK39, KCNE3, SMO, PREX1, CMTM4, GJA3, KCTD15, DOP1B, NCAPH, KIF5C, ABHD3, CYLD, GPR65, SSR2, SEC23A, INAVA, KPNB1, RACGAP1, RCOR2, COLGALT1, SNRPG, TIPE2, RAD9B, RAD51, ADGRL1, CLEC5A, LRCH1, TRAM1, TTF2, NLRP7, FBN2, DSCC1, SGO1, HHEX, UBA6, LST1, SIPA1L2, APBB2, EPS8L2, MMP17, ALDH1L2, CCSER2, SAE1, OAS2, KIF14, CLEC12A, KCNH1, CALU, ITM2A, APBB1IP, KCNS1, CDK6, ADCY9, PTPN6, SRPRB, SLX4IP, KIAA1549, SHF, GPR162, EHD4, TMED3, ZFP92, ABR, RAD54B, PPM1F, HNRNPA3, VCAN, PTX3, SCARA3, BLTP2, FIGNL2, RAB11FIP5, APP, ZDHHC16, PTPRE, ABTB3, TDRD9, UNC5B, FBXL19, HTT, TMTC4, ERLIN2, CSE1L, MAFK, LYZ, FAM124A, IL4, EXOG, IL9R, ADAMTS1, COL5A1, RTN4R, DLGAP5, SLC15A2, CIITA, SLC35D1, MYH11, NLRP3, ATR, TUB, HGF, LGALS9, KLHL13, ZBED3, PDE7A, TMEM163, LRP8, CAVIN1, RAB20, TRERF1, MYBL1, RABEPK, SVIL, SLC8A3, CBX5, CYP11A1, ANKDD1A, TSPAN2, NTNG2, CDH7, COL4A1, TNPO1, BARD1, DZIP1L, MAGOHB, TRAF3, MAN2B2, PALM2AKAP2, PLPP1, ASPM, MNDA, SVOPL, BUB1B, ZNF681, NTRK1, MTFR2, SLC25A10, PLCXD2, DCUN1D3, FAM111A, MS4A3, NPW, TMEM106A, MEST, RRP1B, UMODL1, IL4R, NFIL3, TLE4, MCM3, MIF, DEPDC1B, PPM1G, TMED5, DIAPH2, TMX4, AFF3, ZMYM4, SNX20, RUSC2, NEMP2, EXOSC3, PPP1R16B, SBF2, CDH2, OCLN, CD101, CLPB, FAM43A, SOCS7, CHEK1, LARS2, ZNF804A, TXNDC15, GFM1, STIMATE, TAF5, ZBTB41, PIK3R1, SPATA22, TOX, IPMK, TMEM97, PPIF, ADCYAP1, SLCO3A1, BTN3A2, TBC1D9B, PLCD1, FMNL2, EFTUD2, LIG3, ZBED1, CXorf65, SAAL1, RASGRP1, EIF2AK3, SMARCB1, KIF15, TLR9, MESD, UCK2, CASKIN2, S1PR3, M1AP, SLC39A7, AURKA, PRDM8, MVB12B, TRIM14, TAGAP, MAML3, SPCS3, LKAAEAR1, HSPA12A, STARD9, GPC2, CASP2, DIS3L, CSF3R, CORO2A, FBXO41, NUP98, ANO7, ITGA5, SYNGR2, FAR2, VAV1, KBTBD11, CBX2, CHD5, SLC66A3, CSF2RB, ZNF792, BMP1, CD44, NANS, SEC61A1, ZNF460, MAPK11, XYLT1, F5, NRIP1, FUS, POP1, SIPA1L1, MROH8, GBP3, SPATS2L, C5orf34, GNB3, SYNJ2, GATM, ABCG1, PLK2, DBF4B, PXMP2, ICOSLG, NLN, PGAP1, STYK1, REL, CHST13, AMDHD1, RABEP2, CHST11, NUDT15, PHACTR1, VDAC1, PDE4B, AP1S3, CENPL, HEATR5A, DOCK11, EYA3, PIWIL4, SLC20A2, GLIPR2, TLCD3A, TMED8, CCL23, HYAL3, CAMK2G, TTC9, MGA, GUSB, RIPK3, JCAD, GIMAP6, ZDHHC15, CENPP, TUBA3E, CIB2, TGM5, PRKCE, LRRC34, SERPINB10, RAB8A, DOK1, ABCB1, C10orf105, TMC8, ZNF445, ANXA3, SH3RF3, NR6A1, SMARCC1, TMEM71, DOCK3, SPAG1, CCNF, ZNF831, ZDHHC23, HDHD5, TRO, SNAI3, NOCT, PLD4, DUSP5, FBLN2, RAB11FIP4, KDM1B, FAT4, LMNB2, ADPRH, QDPR, GIT1, JAM3, NCAPD2, SOX4, E2F7, ZBTB12, ACOX2, AFF2, PDSS1, TPD52L1, AKR1A1, CASP7, TDRD7, SNRPD1, TREML2, HOXA10, SH2D1A, LPO, PREX2, MOCS1, ZEB1, TMED10, FBP1, SPINDOC, RAPGEF5, CACNB4, IL3RA, MELK, MYB, NRROS, RANBP1, VNN1, BRCA2, FUT7, PTPN13, DPP3, CELF1, VASP, SMPDL3B, SLC26A8, SFT2D2, KIRREL3, CKAP2L, DIPK2A, GRAP, IL12RB2, PCDH12, HESX1, SUV39H1, CLCF1, NUP188, GRIK5, DCLRE1C, EVC2, IRAG2, MYO5A, CALHM2, ANKS6, TUBB, POLE, EEF2KMT, ITPRIPL1, SLC27A4, SRGAP3, BACH2, NEDD4, KLHDC7B, CCDC88C, ANKRD13A, SHANK3, CSRP2, CPD, ATP1A3, STT3B, KCNQ5, TMEM87A, ATXN1, LIMK1, ENPP2, SLC6A6, ZNF20, SLC28A3, HPS5, BEND5, ERMN, GPRIN3, EDEM3, RAPGEF1, CHML, KCNK5, POU2F2, CREB3L2, BMAL2, NINJ1, ACE, KLF12, SPAG5, GPD2, ALG8, GMDS, IL1B, PALLD, INPP5J, CRELD2, CNR2, GNA15, KIF23, SEMA4D, ESYT2, CTNNBIP1, SACK1G, NUCLEOLIN, FSCN1, PLK1, DHX15, CMTM3, AURKB, ARSD, DEPDC1, UBQLN2, TMPO, NUSAP1, SLITRK5, SESN3, SOX13, TCF7L2, IL12RB1, NFKBID, TEX15, NUDT11, IGFBP2, SPARC, POGLUT2, HMMR, PRKDC, LAX1, GEMIN4, ATPSCKMT, RECK, SHQ1, LY75, PDZD2, GLA, HLA-DMA, PJA1, SIGLEC5, AMPD3, DOCK1, TMEM268, GALNT14, FAIM, GABPB1, ABCA13, MND1, GCNT1, DOCK5, EIPR1, SEC63, CD200R1L, SLC27A6, SKA3, ICMT, APOL6, DYRK2, SPATA6, DNAJC1, KHDRBS2, SLC25A30, TLR1, AHR, TMEM156, CDC6, SPIN1, PRKAG2, SHCBP1, ARHGAP22, SLC2A9, SPNS3, CEP78, EVC, FAM168B, MYO5C, SSR4, KPNA2, PARP8, ODF2, SLC35F5, PRKCH, EPM2A, KIFC1, MACC1, FIRRM, GALNT7, MAN1C1, ZNF326, SAMD10, POTEE, DDX43, NBEAL2, UHRF1, JHY, SLC35C1, CLN6, KIF18B, INPP1, SFXN4, TEK, FBXW10B, ANLN, WDR49, ASF1B, BIRC5, SLC8B1, GANAB, STAT4, SSR1, PTPRO, ZNF682, SLC39A6, STT3A, NACC2, GMPPB, CEACAM4, MAGEE1, KY, PTP4A3, PLXNB1, MRC2, SLC10A5, HK2, HBB, RANGAP1, STOX1, PKP2, ZNF438, HOXB5, PLOD2, USP1, HCK, NAP1L3, COMMD8, ARID5B, CUX2, CYTIP, DOCK10, IL5RA, EXTL2, DTNBP1, MLC1, NPTXR, PCNX2, AEBP1, SIGLEC15, ESR1, TIMCC, SLC16A14, GTF2A1L, CYP1A1, CARD11, TMEM121, CALN1, GDAP1, RFX2, ZNF608, SV2B, SEC23B, PRTFDC1, UTRN, LGR6, SEMA3G, NRM, PHKA1, KDELR3, ZNF718, KIF24, CLSPN, SLC23A2, CLIP1, NDST1, TTC24, PTAFR, CD300LB, ARID3A, GPR55, TIPIN, IL17RA, CCR7, RNF168, APAF1, C1R, HOXB6, CDK2AP1, MAP3K14, TOP2A, DNAH3, ZWINT, MKI67, LMNB1, DDOST, PRF1, NEDD9, DIRAS1, ZBTB47, FOXJ1, HNRNPA2B1, STAR, BACE1, RASSF5, TBC1D16, TCN1, DNAH11, FANCG, ZC3H4, TRDMT1, THY1, POGLUT3, TRMT6, RIN1, ABLIM1, SLC35B2, TSLIG3A, CRMP1, ABL2, ADGRG3, GPR3, HLX, TAOK3, SOX18, MAP2K6, AIF1L, HLA-DQA1, CARD9, ADPGK, MACROH2A2, QPCT, DIPK1A, TACC3, LRRC49, LONRF1, ZNF90, ERN1, SNX22, WWC1, NBEA, GCNT4, RAD18, THBS4, ZWILCH, IL18R1, SCN3A, THSD7A, GINS4, ANXA11, ZNF141, TBC1D10C, ATP6V1C2, MPZ, NLRP2, TBC1D2B, CCSER1, ZMPSTE24, PLA2G4A, SMARCA1, BRI3BP, PSD3, DPAGT1, LUZP1, TMEM200A, HIVEP3, MAPK6, SLC27A2, HEG1, ABHD17C, MFSD6L, FRY, ASCL2, NEK10, PNMA3, MDGA2, PM20D2, AHDC1, NEGR1, SLC20A1, SCD5, SGO2, HLF, RRM1, SETD7, KIF2C, NCKAP1L, PODXL, TASL, LMAN1, SERPINA1, DAPK2, LMTK1, SPIRE1, VASH2, PRDX3, NOMO1, DTX4, DST, FGF13, RETREG1, ZNF215, B3GNT8, FREM1, NAA38, EPHA1, ATP10D, SLC12A2, STXBP5L, STARD3NL, ALOX15, PACC1, DUSP15, PMCH, ZCCHC17, BEGAIN, LRIG1, RAI1, MYOZ3, PRKD3, ADGRA3, GNAI1, SEC23IP, P3H1, ZFTA, ECM2, B4GALT6, ITPR1, ZNF835, PCBP3, S1PR4, IGSF10, SUN2, CLDN10, TRIM47, ARRB1, CYP4F2, OPRL1, SNX10, ASPN, PATJ, NT5DC2, PTPN14, INPP4B, P2RY8, BUB1, AZU1, PHLDB2, RRN3, SV2A, H2BC9, GPSM3, HK3, GNB1, CHRM2, RCAN3, CHCHD7, FICD, ARHGAP27, AFAP1L2, ZNF813, BTBD9, NMB, SLC4A7, CNPY3, TNFRSF1A, SSH2, DACH1, ZBTB8A, TYMS, LCOR, PIP4K2B, ACVR1B, LINGO3, MYORG, DTNB, CDK18, IKBKE, OASL, ANKRD35, CXCR2, TRIM26, SCAMP2, ARMC5, MGST1, RBM28, HNRNPR, BEND3, HOMER3, CEP170, ULK4, CARD16, ARID5A, ARL10, INHBA, ROBO4, ZBED4, BAALC, FAM91A1, CERK, BCAS4, RIMBP3B, KIF7, FAM171B, NOTCH2, TAP2, SNX30, SLC19A1, RPS6KA5, NHSL2, PTGER3, SH3BP1, TMC3, FSD1, MECOM, ZNF521, DIPK1B, SLAIN1, RIMBP3, CCR8, ADCY3, LRFN3, GALNT12, GBP1, COLGALT2, ST6GAL2, OIP5, PRR5L
Column: NIHMS866513-supplement-supp_table4.xlsx-DownRNA_only-Gene_Symbol

Genes (386): LPXN, RUNX1, HTATSF1, SLC2A5, SNX18, SERPINB8, VAMP8, SLC1A4, CKS1B, TPM4, ANXA5, ITGAL, KATNB1, UBASH3B, FKBP11, RAB27A, LGALS1, ZNF480, CCM2, PRG2, PLEKHO2, FCER1A, PGK1, CYB5R4, SEC11C, NUCB2, EVI2B, CD84, CD34, MSRB3, LIMD1, IGLL1, RRBP1, ZMIZ1, EPB41L2, SIMC1, LRRFIP1, ACTR2, TMSB4X, PIK3C2B, MARCKSL1, ATP8B4, ARHGAP11A, B2M, EPB41L3, ST3GAL4, CKAP4, LRPAP1, CEP55, PIK3CD, HLA-C, PEBP1, GPI, SMIM24, PGAM1, CEBPA, TNFAIP8, PMM2, ITGAM, AKR1B1, PSMB10, HPGD, APPL1, PRAM1, EMB, PTMA, LDHA, ANPEP, CD33, GPT2, HERC5, UBTD1, PXK, CYFIP2, RNASE3, SGK3, ADA, ERG, COTL1, PSMB9, PRDX1, FANCB, CYP7B1, PXN, HLA-A, LCP1, SPTBN1, PLIN3, WIPF1, RNASET2, IL16, ZYX, GORASP2, PSMB8, MAP7, SH3TC1, DOCK8, AKAP12, TXNDC12, TRAF3IP3, PEA15, PDIA3, STXBP5, CORO1A, NHERF1, PTGFRN, SPTAN1, PER2, C5, CAP1, MPO, NUCKS1, UGP2, CD300A, RAB32, ICAM3, PLAU, GMFG, RFTN1, SWAP70, QSOX1, NME1, HLA-DRA, PTK7, ANXA1, RNASE2, TNIK, ARHGAP30, FGD5, IRF5, IGFBP7, LAT2, SEC24D, NUDT5, CST7, DOCK2, DPYSL3, AIF1, CXorf38, CLIC1, TRIM22, ASRGL1, PRKCD, CMTM6, PGM1, CNN2, TMEM154, GSTP1, SPI1, DPP4, RAB33A, STMN1, HMGN1, ANXA6, SERPINB6, SSR3, RAB3D, SERPINB1, GMIP, STK4, ERAP2, PLS3, RCSD1, MMP2, PDIA6, CLINT1, SRGN, SERPINB9, ARPC5, MYO18A, PYCARD, CD109, SELL, LIF, SYPL1, CYBA, ACTG1, ITGB2, GAPDH, HTRA3, SERPING1, ARPC1B, CTSW, BIN2, TBC1D2, CYRIB, SLC35F2, GNB4, ADAP1, MAPKAPK3, MEF2C, CAPG, AKNA, CFL1, NPR3, BASP1, PFKFB3, CD300LF, CBFB, MAN2B1, MACROH2A1, STK10, TTC39C, FLNB, GPX7, DCPS, TRA2B, CD48, NICOL1, TMSB10, PTPN18, PTPRD, SARDH, ENO1, MYO1F, GRB2, GATA2, SYT11, PSME2, ANXA2, CTTNBP2, GRK2, MYO1B, HMGB3, AGO1, HLA-DRB1, MLLT11, PARVG, AK2, RASSF2, SH3KBP1, DTD1, ACTR3, CCDC149, BIN1, DDAH1, CEBPD, LAIR1, ARHGAP45, WDR72, PDIA4, FAM81A, ELANE, TNFRSF18, PFN1, CLU, SLC27A3, RAB29, EFHD2, RAB37, P4HB, FLI1, ZNF267, CD74, BACE2, ARHGEF6, S100A11, TRIM16, TPM3, SOAT1, FMNL1, PIK3CG, EPX, ROBO3, KCNAB2, TRIM38, ATP2A3, SORL1, LIMD2, REPS1, ACTN1, CALR, MTDH, FNBP1, UBE2N, VIM, ITM2C, ARHGAP25, CALM1, ALCAM, TRIO, SLFN5, ARHGDIB, HVCN1, WDR1, NUDT3, PLEKHA7, DUSP3, ITGA9, TPD52, HSP90B1, PHGDH, LRMDA, CPA3, POGK, PAPSS1, MYO1G, ALDH7A1, FABP5, TGFBR1, PKD2, DEPDC5, MANF, MICAL1, HDC, UCHL1, HSPA5, MYDGF, LCP2, VAMP5, SEMA4A, WDCP, HLA-DPA1, DNMT3B, HCLS1, TES, LPCAT2, HMGN2, IFI16, PTPRCAP, GALNT3, EVL, CSRP1, IQGAP1, DSE, POLQ, DDAH2, RHEX, ERAP1, NUP50, CTSC, ACOT11, SIRPB1, SLC16A3, CBR3, SH3BGRL3, PLP2, ETV6, RASGRP2, ANP32A, SEPHS1, CR1, DBN1, PNKD, ARHGDIA, ANKRD44, PDE1C, RFLNB, SASH3, HSH2D, GIT2, NIBAN1, ARHGAP26, RGS19, MSN, CPNE2, RAB34, PRTN3, CLC, CLEC11A, GGH, LSP1, HNRNPDL, PRRT4, LPCAT1, PLCG2, NEK6, DBI, ALOX5AP, TCEAL3, EMILIN2, CTSG, CELF2, MAP1A, GAMT, ARPC2, SUV39H2, PYGL, STON1, MSI2, IL33R, FAM107B, PTPRC, PPIB, AP1S2, IMPA1
Column: NIHMS866513-supplement-supp_table4.xlsx-DownBoth-Gene_Symbol

Genes (399): DYNC2H1, PHF21A, KCTD18, SH3YL1, BAIAP2L1, RAC2, CEP152, BTRC, LDHB, DHX58, MAGED1, KIAA1143, CRIP1, EEF1B2, BCOR, ACTR3B, SDF4, TNF, DNAAF11, NT5C2, EEF1D, SNTA1, AHNAK, KCNH3, TRPM3, COMMD1, PDCL3, TMBIM6, FYB1, ZNF644, CUEDC2, HEBP2, ALDOA, NAA20, SMC1B, ARPC3, TWF2, MYL6, GM2A, FOXRED1, RNF2, ZNF365, SYNE2, CTSD, TNRC6A, KLC3, PROSER2, TPI1, ATXN1L, PRR12, C3, MICAL2, TLK2, COL6A2, SUZ12, KTN1, FKBP3, HDGFL2, CEBPB, JUND, EPC2, CKB, LARP1B, SNRPC, ILF3, EXT2, UBXN4, ASAH2, ARGLU1, COX16, NICN1, IQGAP3, KMT2C, DVL2, LRRFIP2, CTSS, LRCH3, LCA5L, FCRLB, CD63, TBCB, DHX35, ANP32B, CBX3, ASH1L, MAP2K5, ZNF395, ADA2, GRIN1, AP1G2, ZNF132, AGA, CTBS, BUD13, ALDH1A1, BTBD10, FLNC, NCOA3, CCDC74B, DPYSL2, INA, CRYM, HUNK, PIK3IP1, TALDO1, HSPBAP1, TPRN, ZNF207, HES7, HEXIM1, EIF4G3, SLC25A40, IRF2BP2, MYL6B, ABCA6, HINT1, SET, RLF, CACNA1G, RIPK2, SAFB, TBC1D4, CNTLN, JPT1, SYCP1, CPAP, ENO2, RBM3, RINL, PANK2, MAGI1, LSMEM2, CEP97, FAT3, C4A, CIRBP, RERG, HELQ, ARPP19, MYO7B, UNG, NR2C2, IVNS1ABP, ENO3, MDH1, PSIP1, MAX, NCOR2, GABRA2, ARSB, DNAH14, ME1, MTERF3, UAP1, CTNS, SAMSN1, MANBA, POT1, VILL, EML1, FBXL14, UBE2H, CAPZB, ABCA10, DENND4B, DRC4, ACSM1, ALOX12B, RPUSD3, DLG5, MDN1, HLA-DQB1, SGSM1, NME2, B4GALT2, EPM2AIP1, TCP11L1, PGM2L1, PHIP, HSF4, PROCA1, TLK1, ERICH1, NCOA6, ANKRD11, COL6A1, ARPC4, ABI2, HDGFL3, CMTM1, RNF39, KRIT1, NPR1, CRIPT, UBR3, DNAH6, GBP6, SPIRE2, ASS1, UBE2K, HOOK3, TKT, C1orf174, ORMDL1, YBX1, KLHL20, CDV3, PSMG4, PRELID1, HDAC5, LIPI, CCDC12, ARHGAP15, REV3L, HMGB2, DGUOK, MASP1, LASP1, MCM3AP, LRP2, ARFGAP3, ARL6IP4, FAU, UFM1, HLA-DPB1, KANK2, GTF2A1, RERE, NCR1, ENTPD1, POLE3, WLS, KIAA0586, PGK2, CREB1, LLPH, MYOM3, TYROBP, PTPRB, PLCE1, GDI1, CACYBP, CAPRIN1, ZNHIT2, MICALL1, ABCA12, ALAS1, PCTP, SPCS1, PAIP2, CLTCL1, ENPP3, ZNF217, PARG, FREM3, HDAC7, PSME3IP1, GPRIN1, LIMS2, NOP53, ARFGAP2, ALDOC, TGFBI, KCTD1, DAP, UNCX, RIN3, RIOK1, THEM4, MYEF2, HLA-B, KIF1C, SECISBP2L, MAP2, ACYP2, ERH, C9orf78, ITGB1BP2, LRCH4, MYOM1, GARIN4, AIP, G3BP2, KDM4C, CEP350, GCM2, SEPSECS, ATP11C, PLEK, PDCD5, CHST6, PCDHGA3, CRELD1, SCARB2, SEMA3D, FKBP15, PDLIM1, CKLF, AFG2B, SNTB1, ATP13A4, RHOA, SLC37A3, CRYZL1, MATCAP1, GABPB2, IKZF1, XTBD1, TREX2, TPM1, H1-6, CREBBP, TAGLN2, RANBP17, TRAPPC3L, RNF216, FNTB, FHL1, MAP3K4, RBM23, ITPRIP, SLC35A3, AKT1S1, NAP1L5, WWC3, RAB40AL, ATOX1, BRD1, EWSR1, ZNF134, PSME1, NDRG1, MAGIX, CACNA1E, PSAT1, PPP1R9B, ASXL1, C1orf162, CYGB, ZNF71, INPP5E, PCDHGC4, GRAP2, ASGR2, KATNAL2, ZNF318, ASPSCR1, MBOAT7, DNAH8, RP2, KIAA1328, RBM26, PPP1R2, RPL29, ZNF593, OR6F1, CCPG1, C12orf56, ACTR10, BCAT1, PGLS, RAMAC, SLC25A27, DRC2, KALRN, ENSA, ITGA11, ISG20L2, ZFX, SARNP, OSM, MAST2, SKAP2, KIFC3, NOAZFP, TOGARAM1, MBP, GON7, CCNT1, AAK1, JPH3, ANTXR2, ARB2A, EGFL7, OBSCN, ARPC5L, UBR7, PPP1R14B, CDC7, CENPB, RNF113A, TNFSF13, ZEB2, ANO5, VEGFB, ARHGEF11, C1orf52, PI4KB, CNN3
Column: NIHMS866513-supplement-supp_table4.xlsx-DownProtein_only-Gene_Symbol

Genes (843): DDAH2, UBR3, ASAH2, ORMDL1, CTSC, NDRG1, ILF3, HMGB2, PRKCD, XTBD1, TTC39C, IL38, ROBO3, KRIT1, STXBP5, ETV6, SELL, GMIP, MAGED1, LIMS2, CFL1, CKLF, TNFRSF18, ZNF395, UAP1, NCOA3, MAGEB1, PER2, MYOM1, TPM3, CREBBP, DNAH14, KTN1, SMG9, GPT2, ATP2A3, MARCKSL1, ZNF593, IQGAP1, PSMG4, CTTNBP2, RAMAC, LCP2, HSPBAP1, MAST2, ANKRD62, MEF2C, TREX2, AFG2B, PTPRC, CENPB, TNF, TMBIM6, ADAP1, MLLT11, KALRN, SFSWAP, SMC1B, MTDH, FREM3, ENO2, ZNF318, SEPSECS, RERE, NUCKS1, MDH1, ASS1, KATNAL2, SLC35A3, TMSB4X, DPYSL3, TPM1, CCDC74B, HLA-DQB1, RLF, PDIA6, PI4KB, MAGI1, TXNDC12, CEP350, NIBAN1, PAPSS1, ARHGAP25, CTSG, EPB41L3, LARP1B, FKBP3, ACTR2, MYO1B, TCEAL3, CAPZB, TRIM16, ASRGL1, PADI6, CCDC149, RANBP17, ENO3, ERAP2, PTMA, CD63, TNIK, PFN1, AKT1S1, CTNS, MPO, MYEF2, SLC2A5, ARHGAP15, GATA2, FGD5, BTBD10, BTRC, FHL1, CYBA, GAMT, CTSD, GSTP1, COA7, SUZ12, ZNF207, SH3TC1, DOCK2, PGAM1, HDC, RAB3D, EPB41L2, RNF39, UFM1, ANXA2, GARIN4, UCHL1, C12orf56, RAB40AL, PHGDH, MACROH2A1, RNASE3, WDR72, PSIP1, MBP, DRC2, CORO1A, WIPF1, FNTB, SYCP1, PPIB, PANK2, STK4, LCA5L, ACTR10, CTSS, PKM, MAP2K5, ACTR3, ITGA11, CR1, EFHD2, SUV39H2, TRAPPC3L, KCNH3, WWC3, TNRC6A, CYGB, SKAP2, PTPN18, RAB37, LIMD1, CNN3, ACSM1, SERPING1, CEBPA, GPRIN1, PLEK, ABCA10, NOP53, NUDT3, TCP11L1, SGK3, ZMIZ1, TYROBP, PFKFB3, TWF2, AGO1, MCM3AP, OSM, CLEC11A, AKR1B1, CYP7B1, ITGAL, C1orf52, SASH3, ITGB1BP2, G3BP2, CBX3, PPP1R14B, ANKRD44, NHERF1, ARFGAP2, CHST6, RUNX1, DVL2, VAMP5, KCTD1, SEC11C, TNFAIP8, CCDC12, ZNHIT2, SPI1, AIF1, RINL, NEK6, APPL1, BRK1, CKB, SAMSN1, IFI16, DNAH6, RNASE2, IDNK, ITPRIP, PGLS, RAB32, TRIM22, ZNF365, BCOR, GM2A, LDHB, HINT1, DHX35, ATOX1, LRMDA, SGSM1, RAC2, SH3YL1, SOAT1, MAPKAPK3, NT5C2, SRSF9, HSF4, SLFN5, TRIO, MSI2, EVI2B, AIP, KRT39, RIN3, IMPA1, PSMB10, CDC7, SAFB, ALDH1A1, HEBP2, ALAS1, NAA20, SLC25A40, DEPDC5, CNTLN, DUSP3, PCDHGC4, ITGB2, ASH1L, FANCB, CD300LF, IVNS1ABP, TNFSF13, SIRPB1, ASXL1, BUD13, MATCAP1, SLC9C1, LRCH3, DHX58, ANTXR2, RAB33A, DRC4, MMP2, VEGFB, COMMD1, RAB27A, PPP1R18, CPNE2, IKZF1, ARHGAP26, MBOAT7, MYL6, KLC3, TMA7, DENND4B, EVL, PRRC2B, NCR1, PRELID1, LSP1, OTC, EEF1B2, ZFX, CD109, C5, BCAT1, PHF21A, DOCK8, LASP1, PARVG, BAIAP2L1, ALDOC, RP2, WDCP, ENPP3, HDAC7, DCPS, COX16, DPYSL2, CLINT1, ARPC1B, FCRLB, JUND, PCTP, RASGRP2, PGK2, ABI2, DYNC2H1, SMIM24, ALCAM, LRRFIP1, CD34, PXN, KMT2C, FAT3, PTPRCAP, LPCAT2, LCP1, CEBPD, JPT1, PAIP2, SYNE2, TKT, CCNT1, PDCL3, ANXA6, UNCX, PLP2, CALM1, HUNK, HOOK3, CD300A, CACNA1G, WLS, KIAA1328, ERH, RBM26, CARNS1, CAMSAP3, NME1, SET, SCAF4, CRELD1, CEBPB, DDAH1, PEA15, TPI1, PLAU, TBCB, PDCD5, HLA-B, SECISBP2L, ZNF134, STON1, SH3BGRL3, ENTPD1, BRD1, ADA2, CACYBP, CAPRIN1, MTERF3, PSME3IP1, HDGFL3, LRPAP1, C1orf162, CKAP4, GTF2A1, CMTM6, RAB29, LLPH, ARHGDIB, ERICH1, PLEKHA7, ARL6IP4, SARNP, MYOM3, TLK2, DNAAF11, ARHGEF6, NME2, KLHL20, INA, RNASET2, AKAP12, EPM2AIP1, SLC35F2, ADA, FBXL14, UBTD1, SEPHS1, ATP13A4, ABCA8, TRA2B, CYB5R4, ALYREF, PDIA3, HCLS1, NOA1, B2M, HDAC5, LAT2, PIK3CD, IL16, NR2C2, LRCH4, UBE2K, C4A, ABCA12, MSN, CHP1, MAN2B1, HEXIM1, SPTBN1, NUP50, TGFBI, FOCAD, CEP152, CTBS, POLQ, TPRN, GALNT3, CCM2, GNB4, GIT2, EPC2, ARPC2, KDM4C, KANK2, IGFBP7, CSRP1, HLA-A, GABPB2, WDR1, SWAP70, HLA-C, ARB2A, PDIA4, CD74, KIAA0586, CAP1, FNBP1, PPP1R9B, STMN1, PSME2, MICAL1, ANP32A, REV3L, COTL1, VIM, CRIPT, TRPM3, CALR, C11orf96, C1orf174, SERPINB8, NICN1, ARPC5L, CYRIB, FAM81A, CEP55, ASGR2, SLC16A3, KIFC3, UGP2, ANXA1, SYT11, YBX1, TRAF3IP3, THEM4, SARDH, FLI1, KATNB1, HMGN1, PMM2, KIAA1143, ACTBL2, MAP7, S100A11, TMSB10, PGM1, GBP6, RGS19, PYGL, BACE2, COL6A2, TALDO1, MAX, CDV3, MYL6B, POT1, SEMA4A, LIPI, SORL1, NOAZFP, ISG20L2, ZNF71, B4GALT2, PTGFRN, CXorf38, PRAM1, PNKD, ACTR3B, SERPINB9, CYLC1, BASP1, ZNF217, ICAM3, NPR3, ANO5, TMEM154, PRG2, EGFL7, FOXRED1, PLCE1, MAGIX, PPP1R37, PDLIM1, FRMPD3, PXK, FAM107B, DAP, CEP97, PRTN3, FMNL1, IQGAP3, DBN1, CREB1, PTPRB, LUZP4, SLC27A3, CD84, ASPSCR1, ACYP2, RIPK2, CAPG, ALDOA, ANPEP, ERAP1, MANBA, AUNIP, KCTD18, RAB34, EWSR1, PPP4R3C, UBR7, AAK1, GRIN1, POGK, IGLL1, SLC37A3, PARG, CLTCL1, PSMB9, AP1S2, ARHGDIA, FABP5, PRSS57, PSMB8, FAU, TRIM38, ZEB2, ABRACL, RFLNB, PSAT1, PGM2L1, SERPINB6, FLNB, EPX, BIN2, VILL, CYFIP2, PHIP, TAGLN2, HNRNPDL, ZYX, HDGFL2, HMGB3, CIRBP, CCDC174, SNTA1, LIMD2, NAP1L5, MAP1A, CPA3, SLC25A27, ARPP19, ZNF480, ATP11C, SEMA3D, SERPINB1, GMFG, ENSA, CTSW, CEP95, ARHGAP45, TOGARAM1, MYO18A, ARPC5, ST3GAL4, CCPG1, SRGN, HLA-DRB1, CUEDC2, NUDT5, RNF2, SNRPC, MOB3A, GPX7, MCRIP1, DNAH8, RRBP1, EML1, RBM3, HTATSF1, ACOT11, P4HB, ME1, LSMEM2, COL6A1, PRRT4, CNN2, MYO7B, RPL29, DBI, PIK3C2B, TES, CRIP1, NCOR2, ITGA9, UBXN4, PKD2, GDI1, ERC2, APOBR, PKD1L2, PLIN3, ALDH7A1, RASSF2, GCM2, PTPRD, ARPC4, CD33, SNTB1, LIF, POLE3, NCOA6, RERG, LPXN, EXT2, SDF4, ACTN1, HVCN1, EEF1D, ARHGEF11, EMB, NICOL1, ERG, HSP90B1, PSME1, FCER1A, EIF4G3, GAPDH, PLS3, ELANE, TBC1D4, HSH2D, ALOX12B, RNF113A, ANKRD11, QSOX1, ANKRD34C, OBSCN, PROSER2, FKBP11, IRF5, ANXA5, LRRFIP2, TPM4, ZNF132, C9orf78, ARPC3, MYDGF, DPP4, CPAP, HES7, CD48, TRDN, DNMT3B, IRF2BP2, GGH, PROCA1, HERC5, EMILIN2, ATXN1L, CLC, SLC22A2, H1-6, MYO1G, LGALS1, MSRB3, NPR1, MYO1F, KIF1C, LDHA, ARFGAP3, LAMB4, PLEKHO2, CST7, ATP8B4, NUCB2, ANKRD30B, LRP2, RBM23, RFTN1, CACNA1E, MAP3K4, PRR12, JPH3, CMTM1, PIK3IP1, ARHGAP30, MAP2, PRDX1, DTD1, ZNF267, RHEX, CELF2, ACTG1, GON7, MICALL1, HMGN2, OR6F1, BIN1, FKBP15, ALOX5AP, MASP1, CRYZL1, HPGD, UBE2H, MKX, GRB2, SSR3, CBFB, STK10, INPP5E, TLK1, ARGLU1, AKNA, HLA-DRB3, VAMP8, PDE1C, RNF216, PLCG2, SPTAN1, RHOA, CLIC1, LRRC53, EGFR, ANP32B, SYPL1, PRSS56, DLG5, LAIR1, ABHD16B, DGUOK, CBR3, GRAP2, GORASP2, RCSD1, ARSB, TIMM21, HELQ, LPCAT1, CLU, HLA-DPB1, UNG, PPP1R2, HLA-DRA, FLNC, DSE, MDN1, PYCARD, MICAL2, AK2, SPIRE2, AGA, C3, PGK1, RPUSD3, AHNAK, SCARB2, UBASH3B, TPD52, AP1G2, REPS1, PTK7, PPP1R26, GRK2, UBE2N, ITGAM, IGFBP1, SNX18, FYB1, ZNF644, GABRA2, KCNAB2, PCDHGA3, CRYM, SPCS1, ARHGAP11A, PEBP1, SEC24D, HLA-DPA1, HSPA5, ABCA6, GPI, TH, SLC1A4, PPP1R3A, HTRA3, CKS1B, ITM2C, IL33R, SH3KBP1, TBC1D2, RIOK1, PIK3CG, TGFBR1, ENO1, MANF, SIMC1
Column: NIHMS866513-supplement-supp_table4.xlsx-DownProtein_all-Gene_Symbol; NIHMS866513-supplement-supp_table3.xls-Downregulated_A0vsA5-Symbol

Paper: PMC5771482 (part 5 of 9)
